Paper: PMC8019919
Source: Rummagene, which extracts columns of genes from supplementary tables. Genes are given as human symbols even where the study used another organism, and not in the table's order.

Column: Table_1.DOCX-0-Antigen_Specificity
Caption: Fluorochrome-conjugated antibodies (as listed in **Supplementary Table 1**)  Names of antigens and cell types detected by the HDCyto flow panel are listed. Fluorochrome and clone number of each antibody are also listed  Click here for additional data file
Genes (10): IL6 CD14 NCAM1 IL17A IL7R CD19 CD8A CD4 IL10 IL2
